Gene lists read by software from the paper's tables and supplementary files (Rummagene). Names were converted to human gene symbols, whatever the organism studied; row order is not kept.

Genes (79): ACTB, ACTN1, ADH1B, ALAD, ALDOA, ALDOB, ANXA2, ANXA5, ARPC5, ATP5F1D, ATP5PD, BGN, CA1, CAPZB, CFL1, CKB, CNN1, COL1A1, COL6A3, CRIP2, CTTN, DCN, ECH1, EIF4H, ENO1, ENSA, FABP1, FGA, GAPDH, GLUD1, GOT2, H1-4, H1-5, H3-3A, HINT1, HSP90AA1, HSP90B1, HSPA1B, HSPA5, HSPA8, HSPD1, LMNA, LMNB2, MECP2, MTA2, MYH10, MYH9, NCOR1, NME2, NUCLEOLIN, PARK7, PAWR, PFN1, PGK1, PLEC, PPIA, PPP2R5D, PRDX1, PRELP, RALY, RPL35A, RPL4, RPL7, RPS27A, RPS3, RRBP1, SARNP, SERPINA1, SNRPA1, SOD2, SSR3, TALDO1, TCOF1, TF, THRAP3, TKT, VDAC1, XRCC6, YWHAB
Column: ADVS-11-2400227-s004.xlsx-Table_S4A-Table_S4A_103_Kla_sites_were_associated_with_GI_tumor_stages_and_could_separate_histopathologically_aggressive_from_stage_I_cancers_related_to_Figure_3

Genes (760): AAAS, AAMP, AAR2, AASDHPPT, ABCF3, ACLY, ACSS1, ACTL6A, ACY3, ADAM10, ADISSP, ADNP, AEBP1, AGPAT1, AGT, AHCTF1, AKAP8L, ALDH18A1, ALDH3B1, AMDHD2, ANAPC2, ANAPC4, ANAPC5, ANKRD17, ANKS1A, ANO6, AP2A1, AP2B1, APRT, ARFGEF1, ARFGEF2, ARFIP2, ARHGAP9, ARHGEF17, ARID1B, ARL8B, ARMC1, ARMH3, ASAP1, ASCC3, ASPN, ATAD1, ATAD2, ATF7IP, ATXN3, AVL9, B4GALT1, BAG6, BCCIP, BMS1, BOP1, BPTF, BRAP, BRAT1, BRIX1, BST1, BUB3, BUD31, BYSL, BZW2, C11orf68, C1orf198, C4B, C6orf120, CAAP1, CACYBP, CALCOCO1, CAPN7, CASP7, CC2D1B, CCAR1, CCNK, CCT7, CD109, CDC123, CDC16, CDC40, CDC5L, CDC73, CDH11, CDK1, CDK11A, CDK12, CDK2, CDK4, CEBPZ, CFD, CHD4, CHERP, CHGA, CHORDC1, CHST14, CLIP1, CNN3, CNOT1, CNOT2, CNOT9, COG4, COG7, COIL, COL3A1, COL5A1, COL5A2, COL8A1, COMT, COPZ2, CPA3, CPSF1, CPSF2, CPSF3, CRIP2, CRNKL1, CRYBG1, CSE1L, CSNK2B, CSRP2, CSTF1, CSTF3, CTBP2, CTNNB1, CTPS1, CTR9, CUL4A, CWC22, CWC27, CWF19L1, CXorf38, CYB5B, CYB5R3, CYC1, CYP2B6, CYP2C19, CYP2C8, DAP3, DCAF1, DCAF13, DCAF7, DCP1A, DCPS, DDX18, DDX21, DDX27, DDX31, DDX39A, DDX39B, DDX3X, DDX42, DDX46, DDX47, DDX5, DDX52, DDX54, DDX56, DHX15, DHX16, DHX30, DHX36, DHX38, DHX57, DHX8, DHX9, DICER1, DIDO1, DIS3, DKC1, DLAT, DNAAF5, DNAJA1, DNAJB4, DNAJC11, DNAJC7, DNM1, DNMT1, DPEP1, DPF2, DPH1, DPT, DRG2, DUSP3, EARS2, EBNA1BP2, EDC4, EED, EFEMP2, EFTUD2, EGFR, EHMT1, EIF2A, EIF2AK2, EIF2B2, EIF2B3, EIF3B, EIF3C, EIF3G, EIF3H, EIF3I, EIF4A3, ELMO3, EMC8, EMG1, EPB41L1, EPS8L3, ESAM, ESF1, ESRP1, ESRP2, EXD2, EXOC1, EXOSC10, EXOSC2, EXOSC3, EXOSC4, EXOSC5, EXOSC6, EXOSC7, F12, FAF1, FAM114A1, FAP, FBLIM1, FBXL18, FGL1, FMO1, FSTL1, FTSJ3, GABPA, GALE, GAPDH, GAR1, GART, GATAD2B, GCC2, GDAP1, GDAP2, GEMIN4, GEMIN5, GGA2, GKN1, GLE1, GLRX3, GNB1, GNL2, GNL3, GPC1, GPX2, GPX8, GRWD1, GSDME, GSK3A, GSTP1, GTF2E1, GTF2H1, GTF3C1, GTF3C2, GTF3C3, GTF3C4, GTF3C5, GTPBP4, GUF1, GUK1, H1-0, HAT1, HBS1L, HDAC1, HDAC2, HDHD5, HEATR1, HELZ2, HGH1, HNRNPL, HNRNPR, HNRNPUL1, HOOK2, HP1BP3, HS2ST1, HSF1, HSPH1, IARS1, ICA1, IGF2BP2, ILF2, IMP3, INPP4A, INPPL1, INTS13, INTS2, INTS3, INTS8, INTS9, IPO4, IPO7, IQGAP3, ISLR, ITPA, ITPR3, KDM1A, KDM3B, KIF2A, KPNA1, KPNA2, KPNA6, KRR1, L3HYPDH, LAMTOR4, LANCL1, LANCL2, LARP4B, LAS1L, LEMD3, LENG8, LIG3, LIPF, LLGL2, LOX, LRCH1, LRP1, LRPPRC, LSG1, LSM14A, LSM14B, LSM2, LTBP1, LYAR, LYPLA1, LYPLA2, MAGOHB, MAK16, MAN1B1, MAN2B2, MAP1A, MAP3K4, MBD3, MCM2, MCM3, MCM4, MCM5, MCM6, MCM7, MCMBP, MDN1, MED15, MED23, MED24, METAP1, METTL1, MICU2, MKRN2, MMGT1, MMS19, MOB4, MORC2, MORC3, MORF4L1, MPHOSPH10, MPP7, MRPL19, MRPL20, MRPL37, MRPL39, MRPL4, MRPL44, MRPL48, MRPS10, MRPS11, MRPS17, MRPS23, MRPS24, MRPS27, MRPS30, MRPS9, MRTO4, MSH6, MSRB3, MTA1, MTMR12, MTPAP, MTREX, MYBBP1A, MYH10, NAA25, NAA35, NAT10, NBEAL1, NBEAL2, NBN, NCALD, NCAPD2, NCAPG, NCBP1, NCOA5, NDC1, NDUFA7, NDUFAF5, NDUFB11, NDUFS4, NELFB, NELFCD, NFATC2, NFKB2, NGDN, NHP2, NIP7, NMRK1, NOC2L, NOC4L, NOL11, NOL6, NOL9, NOP10, NOP2, NOP9, NRDC, NRP1, NT5DC1, NTMT1, NUDCD1, NUDT1, NUDT21, NUMA1, NUP133, NUP155, NUP160, NUP188, NUP214, NUP35, NUP37, NUP50, NUP54, NUP58, NUP62, NUP85, NUP88, NXF1, OIT3, OPTN, ORC3, ORC4, ORC5, OSBPL2, PACS1, PAF1, PAK1, PAK4, PANK2, PAPOLA, PARD6B, PARN, PARS2, PAXBP1, PBRM1, PCBP2, PCF11, PDCD11, PDCL3, PDE3A, PDGFRB, PDHX, PDLIM2, PDP1, PDS5A, PELP1, PERP, PES1, PGAM5, PHF5A, PICALM, PIK3C2A, PITHD1, PLS3, PLXDC2, PMF1, PMPCA, PMPCB, PNPT1, POGZ, POLB, POLD1, POLD2, POLR1C, POLR1D, POLR2A, POLR2B, POLR2C, POLR2G, POLR2I, POLR3A, POLR3B, POLR3C, POLR3E, POP1, POP7, PPAN, PPIH, PPIL1, PPIL2, PPIL4, PPP1CC, PPP1R10, PPP1R8, PPP2R5E, PPP4C, PPP4R2, PPP4R3A, PPP4R3B, PPP5C, PPP6R3, PPWD1, PRKAB1, PRKCI, PRKD2, PRKDC, PRMT3, PRMT5, PROM1, PRPF19, PRPF38A, PRPF38B, PRPF4, PRPF40A, PRPF8, PSME3, PTBP3, PTGES2, PTP4A2, PTPMT1, PTPN1, PTPN11, PTPN2, PTRH1, PUF60, PUM3, PURA, PUS1, PUS7, PWP2, PYCR2, QRICH1, QSOX2, QTRT2, RAB11FIP5, RAC1, RAD21, RAE1, RANBP2, RASA3, RBBP4, RBBP5, RBBP6, RBBP7, RBBP9, RBM15, RBM22, RBM25, RBM26, RBM4, RCC1, RCC2, RCN3, RCOR1, RFC3, RFC4, RFC5, RFK, RHBDD1, RHOT2, RHPN2, RING1, RNASE6, RNASEH2C, RNF114, RNF20, ROCK2, RPA3, RPAP1, RPF2, RPIA, RPL31, RPL36AL, RPP30, RPP38, RPP40, RPS6KA4, RPTOR, RRM2, RRP1, RRP12, RRP9, RSF1, RSL1D1, RTKN, RUVBL1, RUVBL2, S100A10, SAE1, SAP18, SAR1A, SARS2, SBNO1, SCRIB, SDAD1, SEC23A, SELENOT, SEPTIN5, SERPINA7, SERPINF1, SF3A1, SF3A2, SF3A3, SF3B1, SF3B3, SF3B5, SGPL1, SH3GLB2, SIN3A, SLC25A18, SLC27A4, SLC30A6, SLC30A7, SLC3A2, SLC4A2, SLC7A5, SMAD1, SMAD4, SMARCA4, SMARCA5, SMARCB1, SMARCC1, SMARCC2, SMARCD1, SMARCD2, SMC1A, SMC2, SMC3, SMC4, SMG1, SMN1, SMU1, SMYD5, SNRNP200, SNRNP40, SNRPD2, SNRPD3, SNX2, SNX33, SON, SORBS3, SPAST, SPECC1, SPTLC1, SSRP1, STAG2, STX17, SUN1, SUPT16H, SUPT5H, SUPT6H, SUPV3L1, SYK, SYMPK, SYNE2, TAF10, TAMM41, TARDBP, TARS3, TAX1BP3, TBC1D4, TBL3, TCEAL3, TCP1, TFIP11, THBS2, THOC1, THOC2, THOC6, THRAP3, THUMPD3, THY1, TIAL1, TIMP2, TJP2, TJP3, TLR3, TM9SF3, TNFAIP2, TOM1, TOR2A, TP53BP1, TPI1, TPRKB, TRAP1, TRAPPC5, TRIAP1, TRIM28, TRIP4, TRMT1L, TRRAP, TTC4, TTLL12, TUBA1C, TUBGCP2, TUBGCP3, U2AF2, UAP1L1, UBE2G2, UBE4B, UBL7, UBR5, UCK2, UNC119B, UPF2, URB1, URI1, USP10, USP16, USP24, USP3, USP7, UTP15, UTP18, UTP20, UTP3, UTP4, UTP6, VAC14, VCAM1, VCP, VCPIP1, VIRMA, VPS35L, WAPL, WASF2, WDR12, WDR3, WDR36, WDR4, WDR43, WDR46, WDR5, WDR55, WDR59, WDR75, WDR77, WIPF1, WRNIP1, WTAP, XPO1, XPO5, XRN2, YIPF4, YLPM1, YTHDF1, YTHDF2, ZC3HC1, ZFAND1, ZMYND11, ZMYND8, ZNF326, ZNF512, ZNF598, ZW10
Column: ADVS-11-2400227-s004.xlsx-Table_S4B-Table_S4B_762_proteins_were_associated_with_GI_tumor_stages_and_could_separate_histopathologically_aggressive_from_stage_I_cancers_related_to_Figure_3

Genes (233): ACAA2, ACAT1, ACO2, ACTB, ACTN1, ACTN4, ACTR2, ACTR3, ADH1B, AGFG1, AGR2, AHNAK, ALDH2, ALDOA, ALYREF, ANXA2, ANXA4, ANXA5, ANXA6, APEX1, API5, APOA2, ARCN1, ARHGDIA, ARPC1B, ARPC5, ASS1, ATP5F1A, ATP5F1B, ATP5F1D, BGN, C3, CALD1, CALM3, CAP1, CAPZB, CAST, CBX3, CBX5, CCT5, CDC42, CFL1, CHMP2A, CHMP4B, CLTA, CLTB, CNN1, CNN2, COL1A1, COL6A2, COL6A3, CORO1C, CSRP1, CSRP2, CTTN, CWC15, DBNL, DCN, DDX17, DDX39B, DHX9, DPYSL2, DSTN, EDF1, EEF1B2, EEF2, EFHD2, EIF3B, EIF4A1, EIF4H, EML4, ENSA, FGA, FKBP1A, FKBP3, FLNA, FUBP1, GAPDH, GATAD2A, GATM, GBP1, GDI2, GLUD1, H1-0, H1-10, H1-4, H3-3A, HBA1, HCLS1, HDAC1, HDGF, HDGFL2, HINT1, HMGCL, HNRNPA2B1, HNRNPC, HNRNPD, HNRNPK, HSP90AA1, HSP90B1, HSPA1B, HSPA5, HSPA8, HSPA9, HSPB1, HSPD1, HSPE1, IDH2, IQGAP1, KHSRP, KRT18, LANCL1, LAP3, LASP1, LMNA, LMNB2, MAP4, MAPRE1, MBD2, MDH1, MECP2, MSN, MTA2, MVP, MYH9, MYL6, MYLK, NAMPT, NAP1L4, NCOR2, NME2, NMNAT1, NONO, NPM1, NSF, NUCLEOLIN, NUP133, P4HB, PAK2, PARK7, PARP1, PAWR, PCBP1, PCBP2, PCMT1, PDAP1, PDIA3, PDLIM5, PFN1, PGK1, PLEC, PLIN3, PPIA, PPIB, PPP1CA, PRDX1, PRDX6, PRELP, PRKAR2A, PSMA1, PSMA3, PSMC2, PSMD9, PTMA, QPRT, RAB1A, RALY, RAN, RANBP2, RAP1B, RPA1, RPL14, RPL22, RPL24, RPL27A, RPL28, RPL29, RPL30, RPL4, RPS12, RPS20, RPS21, RPS27A, RPS3, RPS3A, RPS5, RRBP1, S100A10, S100A11, SBDS, SCARB2, SEPTIN9, SERPINA1, SH3GL1, SKP1, SLC25A3, SLC25A5, SLC25A6, SNRPA, SNRPA1, SNRPB2, SNTB1, SPTBN1, SRP14, SSB, SSR3, STAT1, STOML2, SUB1, TAGLN, TAGLN2, TALDO1, TBCA, TES, TF, THUMPD1, TMSB4X, TPD52, TPI1, TRA2B, U2AF2, UBE2N, VAPB, VARS1, VCL, VIM, VTA1, XRCC6, YWHAB, ZBTB7B, ZNF207, ZRANB2, ZYX
Column: ADVS-11-2400227-s002.xlsx-Table_S5A-Table_S5A_401_differential_Kla_sites_were_enriched_in_larger_tumors_with_diameter_5_cm_related_to_Figure_3

Genes (248): ABI2, ABI3BP, ACACA, ACADL, ACAT2, ACSS2, ADIRF, AKAP1, AKAP12, ALDH3B1, ANAPC2, ANGPTL3, ANO1, ANXA4, APAF1, APOD, APOL2, ARAP1, AS3MT, ASPN, AVL9, AZGP1, BAIAP2L1, BGN, BIRC6, BOD1L1, C1GALT1, CANT1, CARS2, CCNK, CD248, CDC73, CDK12, CDK4, CEMIP, CFD, CHGB, CHORDC1, CLDN3, CLEC11A, CLIC2, CLU, CNNM4, COA7, COL14A1, COL15A1, COXFA4L3, CPB1, CPE, CPOX, CPSF1, CUTC, CYP2C19, CYP2C8, CYP2D6, DAXX, DCN, DCTPP1, DDAH2, DDX39A, DDX47, DDX52, DHX57, DICER1, DNMT1, DOP1B, DPT, DSG2, EFL1, ENG, ENPEP, EPCAM, ERN2, ESF1, ESRP2, FAAH, FAM3D, FASTKD4, FASTKD5, FBN1, FBN2, FBP2, FCGRT, FEN1, FETUB, FMOD, FMR1, FOLR2, GALNT12, GALNT4, GALNT7, GCAT, GCC2, GCG, GGT5, GIPC1, GNG12, GOLM1, GPC1, GPX3, GPX8, GXYLT1, GZMK, H1-0, HAT1, HDGFL3, HEATR5B, HECTD1, HLA-DMB, HMGCS1, HSPA12A, HSPB6, IGFBP5, IRF6, ISLR, JUP, KRT18, LAMA2, LCK, LETMD1, LGALS2, LIG1, LLGL2, LRP1, LTBP2, LUM, LXN, MAN1B1, MAP1B, MAPK13, MCM2, MCM3, MCM4, MCM5, MCM6, MCM7, MED23, MEIS1, MFAP4, MGAT5, MICU2, MISP3, MORF4L1, MOXD1, MRPL4, MRPL45, MRPS11, MTR, MYL3, MYO5B, NAA25, NAA35, NASP, NCAPD2, NOSIP, NPNT, NR2C2AP, NRP1, NT5DC1, NUDCD1, NUFIP2, OASL, OGN, OIT3, OLFML1, OLFML3, PADI2, PAPOLA, PARD6B, PBRM1, PCNA, PCOLCE, PDGFRB, PDLIM2, PERP, PFN2, PHLDB1, PLEKHA6, PM20D2, PODN, POF1B, POLD1, POLD2, POLR2M, POP7, PPIL4, PPP1R14A, PPP2R1B, PRELP, PRSS2, PRSS8, PTGFRN, QTRT2, RALGAPA1, RALGAPA2, RCOR1, RECK, REPIN1, RFC3, RFC5, RNF114, RNF170, RPL31, RPP40, RRM2, RTN1, SAP30BP, SCG2, SDC2, SERPINA1, SERPINA6, SERPINF1, SFXN4, SH3D19, SHBG, SLC35E1, SMC6, SNCG, SOD3, SORBS3, SPINT1, SRRM2, SSR3, SSU72, STAG2, SUSD2, SYNPO, SYNRG, TACC2, TC2N, TCEAL3, TDRD7, TGM2, THSD4, TJP2, TJP3, TLR3, TMEM119, TMEM245, TMOD2, TNXB, TRMT6, TRPM4, VCAN, VPS37B, VSIG4, WNK2, ZNF512
Column: ADVS-11-2400227-s002.xlsx-Table_S5B-Table_S5B_252_proteins_were_differentially_expressed_in_larger_tumors_with_diameter_5_cm_related_to_Figure_3

Paper: PMC11425215
